Paper: PMC10944971
Source: Rummagene, which extracts columns of genes from supplementary tables. Genes are given as human symbols even where the study used another organism, and not in the table's order.

Column: Table1.docx-0-Hugo_Symbol
Genes (13): ENDOG, EPB41L5, NFXL1, CFAP47, SMPDL3B, PCDHGA2, MMP1, IL38, SLC27A1, NCKAP1L, OGFOD3, AVL9, LENG8
